Paper: PMC13572411
Gene lists read by software from the paper's tables and supplementary files (Rummagene). Names were converted to human gene symbols, whatever the organism studied; row order is not kept.

Column: 41467_2026_76246_MOESM3_ESM.xlsx-Supplementary_Data_20-2000-2023_QIAGEN_All_rights_reserved; 41467_2026_76246_MOESM6_ESM.xlsx-Fig_5b-2000-2023_QIAGEN_All_rights_reserved
Genes (1179): AAMDC, ABI1, ABL1, ABL2, ACHE, ACP1, ACTN4, ACTR2, ADAM10, ADAP1, ADCYAP1, ADCYAP1R1, ADGRE2, ADIPOQ, ADORA2A, ADORA2B, ADRA1A, ADRA1B, ADRA1D, ADRA2A, ADRB3, AFF1, AFF4, AFP, AGR2, AGRP, AGT, AGTRAP, AHNAK, AHR, AK1, AK4, AKAP12, AKAP13, AKIRIN2, AKT1, ALOX5, AMD1, AMELX, AMELY, ANGPT2, ANGPTL6, ANKS1A, ANXA6, APBB1, APEX1, API5, APLN, APOA4, APOE, APOL1, APP, AQP11, AR, ARAF, AREG, ARF1, ARHGAP29, ARHGDIA, ARHGEF1, ARHGEF11, ARHGEF17, ARHGEF28, ARID1B, ARK2C, ARNT, ARNT2, ARRB1, ARRB2, ASCL2, ASNS, ASPH, ASPM, ASS1, ATAD2, ATF1, ATF2, ATF6, ATG3, ATG5, ATP1A2, AURKA, AVP, AVPR1A, AZGP1, B4GALNT1, BAG3, BAHCC1, BCAR1, BCAS3, BCKDHA, BCL3, BCL6, BEST4, BHLHE40, BLACAT1, BMAL1, BMP10, BMP2, BMP4, BMX, BPTF, BRCA1, BRD2, BRD4, BTK, BUD23, C1QL1, C1orf35, CALCA, CALCR, CAMK1, CAMK2A, CAMSAP1, CAPN2, CARM1, CARTPT, CASR, CAV1, CBFA2T2, CBFB, CBL, CBX4, CBX5, CCDC47, CCDC88C, CCK, CCKAR, CCN1, CCN2, CCN3, CCND1, CCNT1, CCR1, CCR4, CCR5, CD160, CD200R1, CD244, CD28, CD38, CD3E, CD40, CD40LG, CDC25B, CDC37, CDC45, CDC73, CDCA3, CDCP1, CDK2, CDK5R2, CDK9, CDKN2A, CDX2, CEBPA, CEBPB, CENPN, CENPX, CHCHD2, CHD8, CHRM1, CHRM2, CHRM3, CHRM4, CHUK, CIP2A, CISH, CITED2, CLEC11A, CLEC14A, CLN3, CMTM3, CNBP, CNOT1, CNOT12, CNOT9, CNTF, COL18A1, COP1, COPS5, CORO1C, CORO6, COXFA4, CPEB4, CREB1, CREBBP, CRY1, CRY2, CSF1, CSF1R, CSF2, CSF2RA, CSF2RB, CSF3, CSF3R, CSHL1, CSNK1A1, CSNK1G1, CSNK2B, CST3, CST5, CTCF, CTDSP1, CTNNB1, CTSG, CUEDC2, CUL1, CUX1, CX3CR1, CXCL12, CXCL13, CXCR4, CYBA, CYSLTR1, CYSLTR2, DAB2, DAB2IP, DACH1, DACT3, DBH, DDB1, DDIT3, DGCR8, DHCR24, DIAPH1, DICER1, DKK1, DKK3, DLAT, DLG4, DLK2, DLL1, DLL3, DLL4, DMD, DNAJA2, DNAJB1, DNMT1, DNMT3A, DOHH, DOK2, DRAP1, DRC2, DRD1, DRD3, DSPP, DSTYK, DUOXA1, DVL1, DVL2, DVL3, DYNLL1, E2F1, E2F2, E2F3, E2F4, E2F5, EBI3, EDIL3, EDN1, EDN3, EDNRA, EED, EEF1A1, EFNA1, EFNB2, EGF, EGFL7, EGFR, EGLN1, EGR2, EGR3, EGR4, EIF2AK2, EIF3I, EIF3M, EIF4E, EIF4EBP1, ELANE, ELAVL1, ELK1, ELK3, ELK4, ELL, ELL2, ELOVL2, EMC2, EMC6, ENO1, EP300, EPAS1, EPCAM, EPGN, EPHA2, EPHB1, EPHB4, EPHX2, EPO, EPOR, ERBB2, ERBB4, ERG, ESR1, ESR2, ETS1, ETS2, EXOSC10, EZH2, F10, F2, F2R, F2RL1, F2RL3, F3, F7, FABP3, FADD, FAF1, FANCA, FANCC, FANCE, FANCF, FANCG, FANCL, FAS, FASLG, FBXL16, FBXO25, FBXO8, FBXW7, FDX1, FERD3L, FGF1, FGF12, FGF14, FGF18, FGF19, FGF2, FGF21, FGF23, FGF7, FGFR1, FGFR2, FGFR3, FGFR4, FH, FHIT, FHL2, FLI1, FLT1, FLT3, FMOD, FN1, FNDC3B, FOLR1, FOS, FOSB, FOSL1, FOXA1, FOXC1, FOXM1, FOXO1, FOXO3, FOXO4, FOXO6, FOXP3, FUBP1, FUBP3, FYN, FZD2, FZD6, G0S2, GAB1, GAB2, GABRG2, GAD1, GADD45G, GALP, GAS2, GAS7, GAST, GATA1, GATA2, GATA4, GCLC, GCLM, GCNT1, GDF11, GDF2, GDNF, GFI1B, GFRA2, GH1, GHR, GHRHR, GLI1, GLIPR1, GLP1R, GNA12, GNA13, GNA15, GNAO1, GNAQ, GNL2, GNRH1, GNRH2, GPC3, GPD1L, GPER1, GPHA2, GPHB5, GPNMB, GPR17, GPR183, GPR65, GPR68, GPRC6A, GPS1, GPS2, GRAP, GRAP2, GRB10, GREM1, GRIN2A, GRM5, GRN, GRP, GSDME, GSK3B, GSTK1, GSTO1, GTF2I, GTF3A, H1-1, H1-2, H1-3, H1-6, H2AX, H2BC21, H3C6, HBEGF, HCRT, HDAC1, HDAC2, HDAC3, HDAC4, HDAC5, HEMK2, HERC1, HES5, HES7, HESX1, HFE, HGF, HIF1A, HINFP, HIPK2, HIVEP2, HJURP, HLX, HMG20A, HMGA1, HMGN2, HMOX1, HNF4A, HNRNPA2B1, HNRNPC, HNRNPK, HOXA2, HOXA4, HOXA5, HOXA7, HOXA9, HOXB7, HP, HRAS, HSD11B2, HSF1, HSPA5, HSPA9, HSPG2, HSPH1, HTATIP2, HTR1A, HTR1E, HTR4, HTR7, HTT, HUNK, HUWE1, IAPP, ICAM1, ID1, ID2, ID3, IDH1, IDH2, IDO1, IFI16, IFIH1, IFNB1, IFNG, IGF1, IGF1R, IGF2, IGF2BP1, IGFBP5, IKBKB, IKBKE, IKZF1, IL10RA, IL11RA, IL15, IL1A, IL1B, IL1R1, IL1R2, IL2, IL21, IL27, IL2RA, IL2RB, IL2RG, IL3, IL31RA, IL33, IL38, IL4, IL5, IL6, IL6ST, IL7, IL7R, IL9, IL9R, ILF2, ILF3, ING4, INHA, INS, INSR, INTS11, IPMK, IRAK4, IRF4, IRF8, IRS1, IRS2, ITCH, ITGAV, ITGB2, ITGB3, ITK, JAG1, JAG2, JAK2, JAM3, JMJD1C, JUN, JUNB, JUP, KAT2A, KAT7, KCNE3, KCNN4, KCTD9, KDM1A, KDM2B, KDM3A, KDM3B, KDR, KIDINS220, KIF23, KIF26A, KIFAP3, KISS1, KIT, KITLG, KL, KLB, KLF15, KLF3, KLF4, KLF5, KLF8, KMT2A, KMT5B, KPNB1, KRAS, KSR1, L2HGDH, LAMTOR5, LAYN, LCK, LCN2, LDLR, LEF1, LEP, LGR6, LIF, LIMK1, LIN28A, LIN28B, LIPE, LMO2, LNX2, LONP1, LRFN2, LRP6, LRPPRC, LSP1, LTBP4, LYN, LZTS2, MAD1L1, MAD2L2, MAEL, MAGEB2, MAGI1, MAML1, MAML2, MAML3, MAP2K1, MAP2K2, MAP3K1, MAP3K11, MAPK1, MAPK3, MAPK8, MAPK8IP2, MAPK9, MAPT, MAT2A, MAX, MBTD1, MBTPS1, MECOM, MED13L, MED26, MEF2A, MEF2D, MEIS1, MEIS2, MELK, MEMO1, MEN1, MET, METTL3, MFN1, MIB1, MICU1, MITF, MKNK1, MLLT3, MMP1, MMP11, MMP3, MMP9, MNT, MPC1, MPL, MRE11, MRGPRX1, MRTFA, MSGN1, MSI1, MSI2, MST1R, MTA2, MTG1, MTO1, MTOR, MTPN, MXD1, MYB, MYBL2, MYC, MYCBP, MYCN, MYCT1, MYD88, MYEOV, MYO1B, MYZAP, NACC1, NANOG, NCAPD3, NCK1, NCOA1, NCOA2, NCOA3, NCOA6, NCOR2, NCSTN, NDRG1, NEDD8, NEDD9, NEU3, NF1, NFATC2, NFATC3, NFE2L2, NFIA, NFIC, NFKB1, NFKB2, NFKBIA, NFKBID, NHERF2, NIBAN2, NINJ1, NKX3-1, NKX3-2, NLGN1, NLGN2, NMB, NME2, NOG, NOS1, NOSIP, NOTCH1, NOTCH3, NOTCH4, NPS, NPSR1, NPVF, NR0B2, NR1D1, NR3C1, NR3C2, NRAS, NRG1, NRG2, NSMCE3, NTRK1, NTRK2, NUCB2, NUCLEOLIN, NUMB, NUMBL, NUP107, OGA, OGN, OGT, OMG, ONECUT1, OPRK1, OSM, OSMR, OSTF1, OSTM1, OXTR, P2RY1, P4HA2, PAK1, PALMD, PARP1, PARP14, PAX4, PAX5, PAX6, PBX2, PBX3, PCBP1, PCGF2, PCIF1, PCSK9, PDCD4, PDE10A, PDE6B, PDGFA, PDGFB, PDGFRA, PDHA1, PDLIM7, PDPK1, PDS5B, PDX1, PENK, PGR, PHEX, PHF6, PIAS1, PIAS2, PIK3CA, PIK3R1, PIM1, PIM3, PIN1, PIP5K1A, PITX2, PIWIL4, PKD1, PKM, PLAGL2, PLAT, PLCG1, PLCL2, PLSCR1, POLR2A, POSTN, POU4F3, POU5F1, PPARA, PPARD, PPARG, PPARGC1A, PPIP5K1, PPP1CA, PPP1R1B, PPP2R3A, PPP3CA, PPP5C, PPY, PRAG1, PRDM2, PRDM5, PRKACB, PRKAR2B, PRKCA, PRKCB, PRKCD, PRKCE, PRKDC, PRKG1, PRKG2, PRL, PRLR, PRMT1, PRMT5, PRNP, PROC, PROCR, PROK2, PROKR1, PRSS8, PSEN1, PSEN2, PSMD7, PTBP1, PTEN, PTGER1, PTGER2, PTGER4, PTGES, PTGES3, PTGS2, PTH, PTHLH, PTK7, PTP4A1, PTPA, PTPN11, PTPN13, PTTG1, PUF60, PURB, PYGO1, RAB11FIP3, RAB5B, RAB7A, RAC2, RACK1, RAF1, RAMAC, RAMP3, RANBP9, RAP1GAP, RAP1GDS1, RARA, RARG, RARS1, RASA1, RASGRF1, RASSF1, RB1, RB1CC1, RBBP4, RBBP7, RBFOX2, RBL1, RBL2, RBM14, RBM15, RBMS1, RBMS3, RBPJ, RBPJL, RCC1, REL, RELA, RELB, RET, RETN, RFC4, RGS19, RGS3, RHOBTB2, RHOJ, RING1, RIOX1, RNF17, RNF20, RNF4, ROR1, RORC, RPA2, RPE65, RPL11, RPL12, RPL15, RPL21, RPL23A, RPL35A, RPL5, RPLP2, RPRD1B, RPS11, RPS12, RPS14, RPS15, RPS18, RPS19, RPS20, RPS25, RPS5, RPS6KA2, RPS6KA3, RPS6KA4, RPS6KA5, RPTOR, RRAS2, RSPO1, RTKN, RUNX1, RXRA, RYK, S100B, S100P, SAFB, SAFB2, SATB1, SBDS, SCD, SCIN, SCN1B, SCN7A, SDC3, SELE, SEMA6A, SENP2, SERPINA4, SERPINB3, SERPINB4, SERPIND1, SERPINE1, SERPINH1, SETBP1, SETD1A, SETD7, SFRP1, SFRP2, SFRP4, SFTPA1, SH2B1, SH2B2, SH3KBP1, SHC1, SHH, SHOX2, SIGLEC8, SIM1, SIN3B, SIRT1, SLC13A1, SLC15A4, SLC18A2, SLC1A1, SLC1A2, SLC27A6, SLC45A2, SLC6A2, SMAD1, SMAD3, SMAD4, SMAD5, SMAP2, SMARCA1, SMARCA2, SMARCA5, SMARCB1, SMARCE1, SMC1A, SMC3, SMURF1, SNAI1, SNAP23, SNCA, SNRK, SNRPB, SOAT1, SOCS1, SOCS3, SOD2, SOX1, SOX10, SOX11, SOX2, SOX5, SOX6, SOX8, SOX9, SP1, SP100, SP2, SP3, SPEN, SPI1, SPMAP1, SPOCK2, SPP1, SPTBN1, SRF, SRGAP1, SRRT, SSBP2, SST, STAG1, STAM, STAM2, STAMBP, STAT1, STAT3, STAT4, STAT5A, STAT5B, STC1, STMN1, STOX1, STRAP, STX2, STYX, SULT2B1, SUMO2, TAF10, TAFAZZIN, TAL1, TAX1BP3, TBC1D1, TBP, TBPL1, TCF3, TCF4, TCF7, TCL1A, TDG, TEC, TERF2, TEX11, TFAM, TFAP4, TFEB, TGFB1, TGFB2, TGFBR2, TGM2, THBS2, THPO, THRA, THRB, TIA1, TLE1, TLR2, TLR4, TLR9, TMEM106C, TMEM119, TMEM208, TMOD1, TNC, TNF, TNFRSF8, TNFSF11, TNFSF13, TNKS, TOP2A, TOPBP1, TOR2A, TP53, TP63, TP73, TRAF7, TRAP1, TREM1, TRIB3, TRIM33, TRIM65, TRIM71, TRIP12, TRPC4AP, TRPM3, TRPV4, TSC2, TSLP, TSPYL5, TTYH1, TTYH3, TUBB4A, TUT1, TWF1, TWIST1, TXN, TYMS, UBA2, UBA3, UBE2M, UBE2V1, UNC5B, UPP1, USP14, USP28, USP29, USP35, UTP18, UTRN, UTS2, VAMP3, VANGL1, VASP, VCL, VDR, VEGFA, VGF, VLDLR, VWF, WAPL, WASHC1, WDR48, WDR5, WDR83OS, WNT1, WNT10B, WNT3, WNT3A, WNT4, WNT6, WNT7B, WT1, XPA, XRN2, YAP1, YBX1, YBX3, YY1, YY2, ZBED2, ZBTB14, ZBTB16, ZBTB7A, ZC3H11A, ZC3H13, ZDHHC2, ZEB2, ZFHX3, ZFP36, ZFPM1, ZIC5, ZMIZ1, ZMIZ2, ZMYND8, ZNF276, ZNF300, ZNF366, ZNF382, ZNF384, ZNF426, ZNF467, ZYX

Column: 41467_2026_76246_MOESM7_ESM.xlsx-Supplementary_Fig_2_a-Unnamed_0
Genes (13): IL10, IL11, IL13, IL15, IL17A, IL1RN, IL2, IL22, IL3, IL4, IL5, IL6, IL7

Column: 41467_2026_76246_MOESM7_ESM.xlsx-Supplementary_Fig_2_b-Unnamed_0
Genes (15): CCL1, CCL19, CCL2, CCL21, CCL22, CCL3, CCL5, CCL7, CXCL1, CXCL10, CXCL11, CXCL13, CXCL16, CXCL2, CXCL9
